Paper: PMC400674
Source: Rummagene, which extracts columns of genes from supplementary tables. Genes are given as human symbols even where the study used another organism, and not in the table's order.

Column: bcr777.nxml--Promoter_of_apoptosis
Caption: whereby an external signal activates a metabolic pathway that results in cell death (Table **3**)  Members of the Bcl-2 family of apoptosis regulatorsBAXBAKBOKBADBIDBIKBLKHRKBIMBNIP3NIXNOXA
Genes (12): BNIP3L, HRK, BNIP3, BID, BIK, BLK, BAX, BAD, BOK, BAK1, BCL2L11, PMAIP1
